Paper: PMC5525000
Gene lists read by software from the paper's tables and supplementary files (Rummagene). Names were converted to human gene symbols, whatever the organism studied; row order is not kept.

Column: fphys-08-00525.nxml--Abbreviation
Caption: dioxygenase, sulfite oxidase (SO), thiosulfate sulfurtransferase or rhodanese (TST), and thiosulfate reductase (TR) (Tables **A1**)  Abbreviations used for enzymes and other proteinsSQORPDSS1PDSS2COQ2CBSCSECAT3-MSTTST (TR)ETHE1 (SDO)SUOX (SO)COXSCADATP5A1KLF5Nrf2Keap1COQ8A/ADCK3COQ9COQ7COQ3COQ4COQ5COQ6
Genes (15): ACADS, ATP5F1A, CAT, CBS, COQ2, COQ3, COQ4, COQ5, COQ6, COQ7, COQ9, KLF5, PDSS1, PDSS2, SQOR
